Paper: PMC6858560 (part 1 of 4)
Gene lists read by software from the paper's tables and supplementary files (Rummagene). Names were converted to human gene symbols, whatever the organism studied; row order is not kept.

Column: NIHMS1538530-supplement-Supplementary_Tables.xlsx-Supplementary_Table_1-Supplementary_Table_1_List_of_mutant_SRSF2-specific_splicing_events_in_Fig_1a_and_Extended_Data_Fig_1e_1f
Caption: (P = 1.6e-12; Fisher’s exact test; Fig. 1a, Extended Data Fig. 1a, b, and **Supplementary Table 1**)  Supplementary Table 1 | List of mutant SRSF2-specific splicing events in Fig. 1a and Extended Data Fig. 1e, 1f.Supplementary Table 2 | List of IDH1/IDH2/TET2 and spliceosomal mutant AML patients in TCGA, Beat-AML, and Leucegene cohorts.Supplementary Table 3 | Clinical data of AML and MDS/MPN patients from the Leeds Diagnostic Service and Christie Biobank.Supplementary Table 4 | Aberrant Splicing Events in IDH2 single-mutant AML Patients from the TCGA cohort.Supplementary Table 5 | Aberrant Splicing Events in SRSF2 single-mutant AML Patients from the TCGA cohort.Supplementary Table 6 | Aberrant Splicing Events in IDH2/SRSF2 Double-mutant AML Patients from the TCGA Cohort.Supplementary Table 7 | Aberrant Splicing Events in IDH2 Single-mutant AML Patients from the Beat-AML Cohort.Supplementary Table 8 | Aberrant Splicing Events in SRSF2 single-mutant AML Patients from the Beat-AML cohort.Supplementary Table 9 | Aberrant Splicing Events in IDH2/SRSF2 Double-mutant AML Patients from the Beat-AML Cohort.Supplementary Table 10 | Aberrant Splicing Events in IDH2 Single-mutant AML Patients from the Leucegene Cohort.Supplementary Table 11 | Aberrant Splicing Events in SRSF2 Single-mutant AML Patients from the Leucegene Cohort.Supplementary Table 12 | Aberrant Splicing Events in IDH2/SRSF2 Double-mutant AML Patients from the Leucegene Cohort.Supplementary Table 13 | Aberrant Splicing Events in IDH2 Single-mutant AML Patients from the Unpublished Collaborative Cohort_1.Supplementary Table 14 | Aberrant Splicing Events in IDH2/SRSF2 Double-mutant AML Patients from the Unpublished Collaborative Cohort_1 (compared to “Control” group).Supplementary Table 15 | Aberrant Splicing Events in IDH2/SRSF2 Double-mutant AML Patients from the Unpublished Collaborative Cohort_1 (compared to “IDH2 single-mutant” group).Supplementary Table 16 | Aberrant Splicing Events in IDH2 Single-mutant AML Patients from the Unpublished Collaborative Cohort_2.Supplementary Table 17 | Aberrant Splicing Events in SRSF2 Single-mutant AML Patients from the Unpublished Collaborative Cohort_2.Supplementary Table 18 | Aberrant Splicing Events in IDH2/SRSF2 Double-mutant AML Patients from the Unpublished Collaborative Cohort_2.Supplementary Table 19 | Characteristics of Manchester patients included in the Unpublished Collaborative Cohort_1 RNA-sequencing dataset.Supplementary Table 20 | Characteristics of Manchester patients included in the Unpublished Collaborative Cohort_2 RNA-sequencing dataset.Supplementary Table 21 | Aberrant Splicing Events in TET2/SRSF2 co-mutated AML Patients from the TCGA cohort.Supplementary Table 22 | Aberrant Splicing Events in TET2/SRSF2 co-mutated AML Patients from the Beat-AML cohort.Supplementary Table 23 | Characteristics of Patients whose samples were assayed for WB, eRRBS, and/or ChIP-seq.Supplementary Table 24 | List of aberrant splicing events affecting comp [...]
Genes (60): ABCA7, ABTB1, ACAP3, ANKMY1, AP1G2, APOL1, ARHGEF40, BOLA3, CASP8, CEP57, CHD3, CRYZ, CRYZL1, DMAC2, EHMT2, EML2, EZH2, FES, FIP1L1, FYN, GGCT, GK5, GKAP1, GTF3C1, HEXA, IL17RC, INTS3, LIG1, LST1, MPI, MRPL33, MTMR14, MX1, NABP1, NBEAL2, NDE1, NPRL3, ODF2L, PDE3B, PDE6B, PPIL3, PRPF3, RAB44, RHOT2, RIT1, RMDN1, RSRC2, SCLT1, SIRT5, SKIC2, SLC25A16, SLC25A29, SPTAN1, TMEM150A, TMEM184C, TRIM11, TTC9C, TUBE1, WDR45, ZNF333

Column: NIHMS1538530-supplement-Supplementary_Tables.xlsx-Supplementary_Table_2-Unnamed_1
Genes (7): IDH1, IDH2, SF3B1, SRSF2, TET2, U2AF1, ZRSR2

Column: NIHMS1538530-supplement-Supplementary_Tables.xlsx-Supplementary_Table_4-Supplementary_Table_4_Aberrant_Splicing_Events_in_IDH2_single-mutant_AML_Patients_from_the_TCGA_cohort
Genes (102): ABHD14A-ACY1, ACAD9, ACD, ACY1, ANKMY1, ANXA5, APOL1, ARPC4-TTLL3, BOP1, BPTF, CCDC14, CCDC88A, CCNT2, CHML, COX20, DCAF6, DCLRE1C, DEDD2, DHX29, DNASE1, DNM1L, DUSP12, ECI2, EIF2B4, EMG1, EML2, ERLIN1, FAM13B, FOXRED1, GLA, GRK3, GTF2A2, HIKESHI, HLA-DMA, IFT27, IRAG2, MAPK12, MCRIP2, MFSD11, MITD1, MRPL55, MSRB3, MTM1, MYL6, NAP1L4, NBR1, NDUFS7, NOP9, NUCB2, PBX3, PCBP2, PCNX1, PCSK7, PHC1, PHKA2, PIK3CG, PKD1, POLL, POR, PPM1M, PPP6R3, PTOV1, PTPMT1, RAD51AP1, RAD52, RNF10, ROGDI, RPL13A, RRM1, SAT2, SDAD1, SEC31B, SLC25A29, SLC25A36, SLC27A3, SLC30A6, SNRNP27, SPTAN1, TIMM10, TMUB2, TPCN2, TPM2, TSLIG1, TTC19, TTC31, TYMP, UPF3A, USP21, USP32, USP36, WDR54, WSB1, XRCC3, YIF1A, ZC3H4, ZMYND8, ZNF217, ZNF561, ZNF611, ZNF655, ZNF740, ZZZ3

Column: NIHMS1538530-supplement-Supplementary_Tables.xlsx-Supplementary_Table_5-Supplementary_Table_5_Aberrant_Splicing_Events_in_SRSF2_single-mutant_AML_Patients_from_the_TCGA_cohort
Genes (534): ABCA7, ABCB8, ABCD4, ABHD17A, ABI1, ABI2, ABTB1, ACAD10, ACAP3, ACCS, ADA, ADNP, ADPGK, AGER, AGO3, AKAP8, ALG13, ALKBH6, ANAPC16, ANKMY1, ANKRD13D, ANKRD17, ANKRD36, ANKRD36C, ANKRD49, ANO10, ANXA11, AP1G2, APBB3, APOL1, ARHGAP30, ARHGEF40, ARMC6, ARRB1, ARRB2, ARRDC1, ASCC1, ASPSCR1, ATAT1, ATF2, ATG13, ATG16L2, ATG9A, ATP13A1, ATP5MF, ATP9B, ATXN2, ATXN3, AUP1, AURKB, AZI2, B4GALT3, BAHCC1, BAZ1A, BAZ2B, BCOR, BCS1L, BDH1, BECN1, BOLA3, BRD8, BSDC1, C6orf89, CA2, CALM2, CARD8, CARD9, CASP8, CATSPERH, CC2D1B, CCDC142, CCDC57, CCM2, CDAN1, CDCA7, CDK5RAP2, CENPO, CENPT, CENPX, CEP57, CERS5, CFAP119, CHCHD7, CHD3, CHD8, CHFR, CHTOP, CIITA, CLEC16A, CLK3, CMPK1, CNDP2, CNOT2, COA1, CREB3L4, CRELD1, CRYZ, CRYZL1, CSNK1G3, CSPP1, CTNND1, CTNS, CTSB, CWC25, CWF19L1, CXorf38, D2HGDH, DALRD3, DBNL, DCAF6, DCAKD, DCLRE1C, DDI2, DDX20, DDX60L, DELE1, DENND4B, DEPDC5, DGLUCY, DGUOK, DHX30, DLG1, DMAC2, DMTF1, DNAAF2, DNAJB12, DNAJB14, DNAJC19, DNAJC5, DNASE1, DNASE1L1, DPAGT1, DPH3, DPH5, DPY19L4, DROSHA, DTX2, DXO, DYRK1B, E4F1, EBP, EED, EFCAB14, EHBP1L1, EHMT1, EHMT2, ELMO1, ELMOD3, EMC1, EMG1, EMID1, ENTR1, EXOC3, EZH1, EZH2, FAHD2A, FAM193B, FAM219B, FAM3A, FASTKD4, FBXO33, FES, FIP1L1, FKBP11, FLOT2, FNIP1, FOXJ3, FOXN3, FOXP1, FUZ, FYN, GABPB2, GALT, GGA1, GGA3, GGCT, GLMN, GLYR1, GMIP, GNAS, GON4L, GORASP1, GPBP1L1, GPCPD1, GPS1, GTF3C1, GTF3C5, GUSB, HACL1, HACL2, HAUS5, HDAC10, HEXA, HIRA, HMGB1, HMGN1, HMGXB4, HNRNPH1, HNRNPM, HNRNPU, HPS1, HSF2, HUWE1, IDH3A, IKBKB, IKBKE, IL18BP, INSIG1, INTS14, INTS3, INTS6, INVS, IRAK3, IRAK4, IRF1, IRF9, ITGB1BP1, ITPR1, IVNS1ABP, JUP, KANSL3, KARS1, KAT6B, KDM4B, KIAA0319L, KIF2A, KLC1, LARP1, LETMD1, LGALS8, LIG1, LILRA2, LRR1, LST1, LTB4R, MACF1, MAD1L1, MAGOHB, MAN2C1, MANBA, MAP4K1, MAP4K4, MAPK8IP3, MAPKAPK2, MARK2, MARK3, MATCAP1, MBIP, MCRIP1, MCRIP2, MCTP2, MED15, MED4, METTL17, METTL23, MGA, MICAL1, MITD1, MKS1, MLYCD, MOGS, MON2, MORC2, MPI, MPPE1, MPRIP, MR1, MROH6, MRPL22, MRPL33, MS4A3, MS4A7, MSL3, MTA1, MTERF4, MTF2, MTMR14, MTO1, MTURN, MVB12A, MXD3, MYO15B, NABP1, NADSYN1, NAGK, NBEAL2, NCAPH, NDE1, NDUFAF6, NFRKB, NIPA2, NLRP1, NOC2L, NOD1, NPEPPS, NPRL2, NPRL3, NSD1, NSD2, NSRP1, NTAQ1, NUSAP1, OCIAD1, OFD1, OGFOD3, OGG1, OPA1, OSBPL3, OSBPL5, OSBPL7, OSBPL8, OSGEP, P4HTM, PABIR2, PACRGL, PAPOLA, PCNX1, PDE12, PDE3B, PDK1, PGGHG, PGPEP1, PGS1, PHC1, PHKA2, PHYKPL, PIGG, PIGO, PIGQ, PIP5K1C, PITPNB, PKP4, PLA2G12A, PMPCB, PNISR, PNPO, POLE2, PPAN, PPHLN1, PPIA, PPIL3, PPP1R37, PPRC1, PPT2, PRIMPOL, PRMT2, PRPF3, PRPF38B, PRPSAP2, PSMG4, PTCD3, PTGES3L-AARSD1, PTPN23, PUS1, PWWP2A, QPCTL, RAB44, RAD51AP1, RANBP3, RAPGEF1, RAPGEF2, RASSF4, RBIS, RBPJ, RCC1, RECQL5, REPS1, RER1, RFC5, RGS14, RGS19, RHBDF2, RHOT2, RIT1, RMDN1, RNF123, RNFT1, RNPS1, ROGDI, RPL32, RPS24, RSAD1, RSRC2, RWDD4, SAMD9L, SCAP, SCARB1, SCLT1, SCMH1, SCRN2, SCYL1, SEC24B, SEC31A, SEC31B, SEMA4D, SETD5, SETDB2, SGSM2, SIDT2, SKIC2, SLC25A19, SLC25A29, SLC25A3, SLC30A5, SLC35B2, SLC35E2B, SLC35H1, SLC38A2, SLC38A9, SLC39A11, SLFN11, SLMAP, SMYD2, SNX14, SNX20, SNX27, SORL1, SPATA20, SPNS3, SPTAN1, SRPK2, SRR, SRRD, SRRM2, SRSF2, ST3GAL3, ST7, STAB1, STRADA, STRAP, STX10, STYXL1, SYNE3, TAPBPL, TARBP1, TBC1D10C, TBC1D17, TBC1D23, TBC1D5, TBC1D7, TBXAS1, TDP1, TEC, TESMIN, TEX30, TFAM, TFEC, TFRC, THOC6, THTPA, THUMPD2, TIA1, TINF2, TJAP1, TK2, TLK2, TMEM120B, TMEM126A, TMEM129, TMEM184C, TMEM260, TNFRSF14, TNFSF12-TNFSF13, TNRC18, TOM1L2, TOP3B, TPCN2, TPD52L2, TPM2, TRAFD1, TRIM11, TRIM26, TRMT2A, TRMU, TSEN2, TSPAN32, TSTD1, TTC9C, TTLL3, TUBGCP4, TUT1, TUT4, TYMP, UBA5, UBE3A, UBP1, UBR1, UBXN11, UBXN2B, UGGT1, UHRF2, UPF3A, UPP1, USP33, USP36, USP37, USP9X, UVSSA, VEGFB, VKORC1, VPS29, VPS33A, VPS35L, VPS52, VPS8, WDR33, WDR45, WDR73, WNK1, WRAP73, WSB1, XPO4, XPO7, YDJC, YIPF4, YJU2B, YTHDC2, ZBED5, ZC3H11A, ZC3HC1, ZFAND5, ZFAND6, ZFP90, ZFYVE19, ZMAT5, ZMYND11, ZMYND8, ZNF207, ZNF266, ZNF276, ZNF317, ZNF516, ZNF740, ZNF76

Column: NIHMS1538530-supplement-Supplementary_Tables.xlsx-Supplementary_Table_6-Supplementary_Table_6_Aberrant_Splicing_Events_in_IDH2_SRSF2_Double-mutant_AML_Patients_from_the_TCGA_Cohort
Genes (773): ABCA7, ABCD4, ABCF3, ABHD17B, ABI1, ABTB1, ACAD10, ACAP3, ACCS, ACSS1, ADAM28, ADAM8, ADGRE2, ADNP, ADPGK, AGO3, AGTPBP1, AHCTF1, AKAP8, ALAS1, ALDH16A1, ALG13, ALKBH6, AMT, ANAPC7, ANKHD1, ANKLE2, ANKMY1, ANKRD11, ANKRD13D, ANKRD17, ANKRD36, ANKRD36C, ANKZF1, ANO6, ANXA11, AP1G2, AP2B1, AP4M1, APH1B, APLP2, APOL1, ARFRP1, ARHGAP27, ARHGAP30, ARHGEF1, ARID3A, ARID5A, ARPC4-TTLL3, ARRB1, ARRB2, ASPH, ATE1, ATF2, ATG16L2, ATG4D, ATG7, ATOSA, ATP5MF, ATP6V0A1, ATP9B, ATRIP, ATXN2, ATXN3, ATXN7, B4GALT1, B4GALT7, BACC1, BAZ1A, BAZ2A, BCKDK, BCORL1, BCS1L, BIN1, BIRC6, BMP1, BOD1, BOLA3, BOP1, BRAF, BRCA2, BRD1, BRD8, BRPF1, C1orf162, C6orf89, CABIN1, CAMTA1, CAP1, CARS1, CARS2, CASP2, CASP8, CAST, CATSPERH, CCDC125, CCDC18, CCDC57, CCDC61, CCDC88A, CCDC88C, CCM2, CCNL2, CD151, CD300LF, CDCA3, CDCA7, CDK10, CDK11A, CDK12, CDK17, CDK5RAP2, CDK5RAP3, CDK7, CELF1, CENPO, CEP164, CEP57, CEP78, CERS5, CFAP119, CFAP298, CHD1L, CHD2, CHD3, CHD4, CHD8, CHEK1, CHFR, CHTF8, CHTOP, CIRBP, CKLF, CLDND1, CLEC16A, CLEC2D, CLINT1, CLIP2, CLK3, CLK4, CLN3, CLNS1A, CMC1, CMPK1, CNDP2, CNOT1, CNOT2, CNOT4, CNTROB, COA1, COPB2, COQ5, COX11, COX20, CREB3L4, CREBBP, CRELD1, CRELD2, CRYZ, CRYZL1, CSNK1D, CSPP1, CTNND1, CTSB, CUL5, CWF19L1, CXorf38, D2HGDH, DALRD3, DBP, DCAF8, DCAKD, DCTN6, DCUN1D2, DDB2, DDI2, DDX3X, DDX47, DDX50, DDX51, DDX55, DENND4C, DGLUCY, DHRS12, DHX30, DHX33, DHX34, DLG1, DMAC2, DNAH1, DNAJA2, DNAJA3, DNAJB12, DNAJB14, DNAJC19, DNAJC5, DNASE1, DNASE1L1, DOK3, DONSON, DPEP2, DPH1, DPH2, DPH3, DPH7, DPY19L3, DROSHA, DTNB, DTWD1, DUS3L, DXO, E4F1, EDRF1, EED, EEIG1, EFCAB14, EGLN2, EHMT1, EHMT2, EIF4E3, EIF4G3, EIF5, ELMO2, EML2, ENTPD4, ENTR1, EPG5, ERBIN, ERC1, EWSR1, EZH2, FAM13B, FAM168A, FAM193B, FAM219B, FAM3A, FANCL, FASTKD4, FBRSL1, FBXL6, FBXO38, FBXW11, FES, FGD3, FIP1L1, FKBP11, FLOT2, FOXP4, FURIN, FUZ, FYN, GALT, GANC, GATD1, GBF1, GCFC2, GFM2, GGCT, GGNBP2, GIGYF2, GLS, GLYR1, GMPPA, GMPPB, GMPR2, GNE, GNL2, GNL3, GNL3L, GOLGB1, GOLT1B, GON4L, GORASP1, GPANK1, GPBP1L1, GRK3, GTF3C1, GTF3C5, GUK1, HACL1, HARS2, HAUS2, HBP1, HCFC1, HDAC10, HDAC6, HECTD1, HELZ, HEMK1, HEXA, HIBCH, HIKESHI, HINFP, HMBOX1, HMGCR, HMGXB4, HNRNPH3, HNRNPM, HPS1, HSPA9, HUWE1, IFFO1, IFI44, IFNAR2, IKBKB, IKZF1, IL11RA, INCENP, INSIG1, INTS14, INTS3, INTS6, INTS6L, INTS7, IP6K2, IPO4, IRAG2, IRAK1, IRAK4, IRF7, IRF9, ITGA5, ITGB3BP, ITPR1, IVNS1ABP, JMJD1C, JMJD7-PLA2G4B, JUP, KANSL2, KANSL3, KAT6B, KDM4C, KDM6A, KIAA0319L, KIF22, KIN, KIT, KIZ, KLHDC4, KLHL6, KMT2D, KMT2E, KNOP1, KRIT1, LAMTOR3, LARP4, LDLRAD2, LGALS8, LIG1, LIG3, LILRA2, LMBR1L, LRRC14, LRRC23, LRRC28, LSM1, LST1, LTAP1, LTB4R, LTB4R2, LUC7L, MAD1L1, MAEA, MAK16, MAN2C1, MAP3K12, MAP3K4, MAP4K2, MAP4K4, MAPK8IP3, MAPKAPK2, MATCAP1, MBD1, MBD4, MDN1, MED19, MED6, MEGF6, METTL17, METTL23, METTL3, MGA, MIF4GD, MINDY1, MKI67, MOB4, MPHOSPH9, MPI, MPO, MPP1, MPPE1, MROH1, MRPL2, MRPL22, MRPL27, MRPL33, MRRF, MS4A7, MTA1, MTF2, MTMR10, MTMR14, MTMR3, MTO1, MUS81, MUTYH, MVB12A, MXD3, MYB, MYCBP2, MYNN, MYO15B, MYO18A, MYO9A, N4BP2L1, NABP1, NADSYN1, NAGK, NARF, NBEAL2, NDE1, NDRG1, NEIL1, NFE2L1, NGDN, NGLY1, NKTR, NLRC5, NLRP1, NMD3, NME6, NOC2L, NOD1, NOM1, NOP14, NOP16, NOP9, NPEPPS, NPHP3, NPIPB4, NPRL2, NPRL3, NQO2, NSD1, NSL1, NSUN4, NT5C2, NUBP2, NUDT22, ODF2L, OFD1, OGA, OGDH, OPA1, OS9, OSBP, OSGEP, P2RX4, PABIR2, PABPC1L, PABPC4, PACRGL, PAIP1, PAPOLG, PARL, PATL1, PCM1, PCNT, PDE3B, PEDS1, PER1, PFAS, PGAP2, PGPEP1, PGS1, PHC1, PHF12, PHF21A, PHKA2, PHKB, PHPT1, PHYKPL, PI4KB, PICK1, PIGF, PIGG, PIK3R6, PIN1, PIP5K1A, PITPNB, PITRM1, PKD1, PKN2, PKP4, PLA2G15, PLAGL1, PLEC, PLSCR1, PLXNB2, PMPCA, PNISR, POLE2, POLR1C, POLR1D, POLR3F, PPHLN1, PPIA, PPIL3, PPP1R10, PPP1R12A, PPP1R7, PPP2CA, PPP4R3A, PPRC1, PRC1, PRDM8, PRKACB, PRKAR1A, PRMT2, PRPF3, PRPF39, PSMB9, PSMC3IP, PSMC6, PSMD12, PTBP1, PTBP2, PTCD3, PTGES3L-AARSD1, PTRH2, PUF60, PUM1, PUS1, QSOX1, RAB24, RAB44, RAB4B, RAB6A, RABGAP1L, RABGGTB, RAD51D, RAD52, RANBP10, RAPGEF2, RBIS, RBM23, RBM5, RBM6, RCC1, RCOR3, RELCH, RELT, RER1, RFWD3, RGS14, RHBDD2, RHOT2, RIC1, RIT1, RMDN1, RNASEH2B, RNF121, RNF123, RNF170, RNF19A, RNF38, RNF44, RNH1, RPL13A, RPL41, RPP30, RRN3, RSRC2, RUBCN, SAT2, SBF1, SCAP, SCARB1, SCLT1, SCMH1, SCRN2, SCYL1, SEC24B, SEC24C, SEC31A, SEC31B, SECISBP2, SEMA4D, SENP1, SETD5, SETDB1, SETDB2, SFI1, SH3BP2, SIDT2, SIN3B, SIRAL1, SKIC2, SLC12A7, SLC20A1, SLC27A3, SLC30A5, SLC33A1, SLC35B1, SLC35B2, SLC35F5, SLC35H1, SLC71A1, SLC7A6, SLC9D1, SMARCAL1, SMCHD1, SMG7, SNX11, SNX14, SNX20, SORL1, SP110, SPPL2A, SPTAN1, SRP19, SRPK2, SRRM2, SRSF10, ST3GAL1, ST3GAL3, ST3GAL6, STAB1, STK36, STRADA, STRAP, STRIP1, STX10, STX2, STYXL1, SYNRG, TAF11, TAF1C, TARBP1, TARBP2, TBC1D10C, TBC1D14, TBC1D23, TBC1D7, TCF3, TCHP, TCOF1, TEC, TEFM, TENT2, TEPSIN, TERF1, TESMIN, TEX30, TFDP2, TFE3, TFEC, THAP6, THAP7, THOC2, THOC5, THTPA, THUMPD2, TIA1, TIMM21, TINF2, TLE3, TMEM106C, TMEM120A, TMEM126B, TMEM161B, TMEM170A, TMEM184C, TMEM205, TMEM218, TMEM234, TMEM260, TMEM39A, TMEM41A, TMEM53, TMEM62, TNFRSF14, TNRC18, TNRC6A, TNRC6C, TOP3B, TOR2A, TP53BP1, TP53INP1, TPD52L2, TRAF3IP3, TRAF5, TRAM1, TRAPPC2L, TRIB1, TRIM11, TRIM35, TRMT2A, TRMT2B, TRMT61B, TRPM7, TSPAN32, TSPOAP1, TSTD1, TTF2, TTLL3, TTLL4, TUBGCP4, TUT4, TUT7, TYMP, U2AF1L4, UBA1, UBAP2L, UBP1, UBR2, UBXN11, UCKL1, UNK, UPP1, URI1, USF1, USP14, USP15, USP34, USP37, UTP4, VCF1, VMA12, VPS13C, VPS29, VPS8, WARS1, WDR45, WDR59, WDR73, WIPF1, WNK1, WRAP73, WSB1, XAF1, XPO4, YDJC, YIF1A, YIPF4, YJU2B, ZBTB48, ZC3H11A, ZC3H14, ZCCHC10, ZDHHC3, ZFAND5, ZFTRAF1, ZFYVE19, ZFYVE26, ZFYVE27, ZMYM4, ZMYM5, ZMYND11, ZMYND8, ZNF146, ZNF195, ZNF207, ZNF317, ZNF333, ZNF383, ZNF410, ZNF446, ZNF467, ZNF652, ZNF655, ZNF76, ZZEF1

Column: NIHMS1538530-supplement-Supplementary_Tables.xlsx-Supplementary_Table_7-Supplementary_Table_7_Aberrant_Splicing_Events_in_IDH2_Single-mutant_AML_Patients_from_the_Beat-AML_Cohort
Genes (56): ARHGAP33, BOP1, BPTF, CASP10, CCDC28B, CCNL2, CD44, CPNE1, DENND4B, DGLUCY, DHRS4L2, DNAJC10, DNASE1, DOCK8, DSN1, ENTPD4, FAH, FOXRED1, FTO, GPR108, HNRNPA2B1, HSF2, INF2, LDLRAD2, LILRA2, LPCAT4, LRRC14, LTB4R2, MAPK9, MAPRE2, MBNL1, MNAT1, MSRB3, MYL6, NOP9, NPLOC4, NUCB2, OAZ1, PARP2, PEX7, PMPCB, PRG2, RIMKLB, RPS7, SARM1, SEPTIN9, SETMAR, SLC27A3, SLC39A10, TMEM143, TMEM91, TNRC18, TYMP, WSB1, ZNF10, ZNF273

Column: NIHMS1538530-supplement-Supplementary_Tables.xlsx-Supplementary_Table_8-Supplementary_Table_8_Aberrant_Splicing_Events_in_SRSF2_single-mutant_AML_Patients_from_the_Beat-AML_cohort
Genes (1310): AAMP, AARS2, ABCA7, ABCD4, ABHD11, ABHD14A-ACY1, ABHD14B, ABHD17A, ABHD3, ABHD8, ABI1, ABI2, ABTB1, ACACA, ACAP3, ACSL1, ACSS1, ACSS2, ACTG1, ACTR10, ACTR6, ADAM28, ADCY7, ADGRG5, ADNP, ADPGK, AEBP2, AGO3, AGPAT5, AHCTF1, AHNAK, AKAP11, AKAP9, AKIP1, AKR1C3, ALAS1, ALG11, ALG13, ALG2, ALKBH6, ALMS1, ALPK1, ANAPC16, ANAPC7, ANKFY1, ANKMY1, ANKRA2, ANKRD11, ANKRD13A, ANKRD13D, ANKRD17, ANPEP, AP1G2, AP3S1, AP3S2, AP4B1, AP4M1, APAF1, APEH, APEX1, APEX2, APH1B, APLP2, APOBEC3G, APOL1, APTX, ARAP2, ARCN1, ARFGEF1, ARFIP1, ARFIP2, ARHGAP30, ARHGEF1, ARHGEF11, ARHGEF40, ARID1A, ARID3A, ARID5A, ARL6IP4, ARMC1, ARMC6, ARMC7, ARMC8, ARMCX5-GPRASP2, ARMH1, ARRB1, ARRB2, ARRDC4, ARSD, ASB8, ASF1B, ASH2L, ASPH, ASXL2, ATE1, ATF2, ATF7IP2, ATG4D, ATG7, ATG9A, ATL2, ATOSA, ATOSB, ATP10D, ATP11A, ATP13A3, ATP2A2, ATP2C1, ATP5MF, ATP6V0A1, ATP6V0B, ATP8A1, ATP8B4, ATP9B, ATRIP, ATXN2, ATXN2L, ATXN3, AUH, AUP1, AVL9, B3GALNT2, B4GALT1, B4GALT4, BACC1, BAHCC1, BANK1, BANP, BARD1, BAZ2B, BCKDK, BCL2L2, BCS1L, BECN1, BEX4, BFAR, BIN1, BIN3, BIRC6, BLTP1, BLTP3A, BOLA3, BRAF, BRD1, BRD8, BTD, BTG3, BUD13, C1D, C1orf162, C2CD3, C2CD5, C2orf42, C5orf24, C8orf76, CA5B, CACNA2D4, CALHM2, CAP1, CAPN10, CAPN3, CAPN7, CARF, CARS1, CASP2, CASP8, CC2D1B, CCAR2, CCDC174, CCDC18, CCDC28B, CCDC57, CCDC66, CCDC88B, CCDC91, CCDC92, CCDC93, CCM2, CCNDBP1, CCNG1, CCNL2, CCT4, CCT5, CD300A, CD83, CD84, CDAN1, CDC16, CDC26, CDCA7, CDK10, CDK12, CDK4, CDK5RAP1, CDK5RAP2, CDK5RAP3, CDKN2C, CEACAM21, CEBPZOS, CENATAC, CENPO, CEP104, CEP135, CEP164, CEP170, CEP192, CEP250, CEP295, CEP350, CEP43, CEP57, CFAP119, CHD1, CHD3, CHD4, CHD6, CHD8, CHTF18, CHTF8, CHTOP, CIAO2A, CIRBP, CKLF, CLCN6, CLDND1, CLEC2B, CLEC7A, CLIP1, CLIP2, CLK3, CLN3, CMC1, CMC2, CNDP2, CNN2, CNOT1, CNOT8, CNOT9, CNPY3, CNTRL, CNTROB, COA6, COASY, COL18A1, COPA, COPB2, COX10, COX20, CPNE1, CPT1B, CREB1, CROCC, CRYZ, CRYZL1, CSAD, CSGALNACT2, CSNK1D, CSNK1G3, CSPP1, CTC1, CTCF, CTDP1, CTNNB1, CTNND1, CTNS, CTR9, CTSL, CUL3, CUTC, CWF19L1, CXorf38, CYB5R4, CYP51A1, D2HGDH, DAGLB, DALRD3, DAPK1, DBP, DCAF11, DCAF17, DCAF8, DCLRE1B, DCLRE1C, DCUN1D2, DDHD1, DDI2, DDIT3, DDX21, DDX31, DDX3X, DDX46, DDX59, DENND1A, DENND4B, DENND4C, DESI2, DGCR8, DGLUCY, DHRS12, DHRS4, DHRS4L2, DHX30, DIAPH2, DIP2A, DLG1, DMAC2, DMTF1, DMXL2, DNAH1, DNAJB12, DNAJC13, DNAJC19, DNAJC25, DNASE1L1, DNM1L, DOCK10, DONSON, DOP1A, DPAGT1, DPEP2, DPH2, DPH3, DPH5, DPY19L3, DPY19L4, DROSHA, DTWD1, DTYMK, DUS1L, DUS4L, DUSP22, DXO, EAF1, EBPL, EDEM2, EDRF1, EED, EEIG1, EFCAB14, EGFL7, EGLN1, EHBP1, EHMT1, EHMT2, EIF2B5, EIF4E3, EIF4G3, EIF5, ELMO2, ELMOD3, EMB, EME2, EML2, ENGASE, ENTPD4, ENTREP3, EOGT, EPB41L2, EPHB6, EPS15, ERBIN, ERCC6L2, ERLIN1, ETFA, ETFDH, ETV6, EWSR1, EXOSC9, EZH2, FAM135A, FAM149B1, FAM193B, FAM219B, FAM228B, FAM3A, FANCG, FASTKD4, FBL, FBXL4, FBXO21, FBXO22, FBXO42, FCAR, FERRY3, FES, FHIP2A, FIP1L1, FKBP11, FLAD1, FLOT2, FLVCR1, FMNL1, FNBP4, FOXRED1, FURIN, FUZ, FXR2, FYN, G3BP1, G6PD, GABARAPL1, GALE, GALK2, GALNS, GALNT11, GALNT6, GALNT7, GALT, GANC, GAR1, GATD1, GBF1, GCH1, GCLM, GCN1, GFM2, GGA3, GGCT, GINM1, GK, GK5, GKAP1, GLB1, GLCCI1, GLMN, GLOD4, GLRX3, GLYR1, GMFG, GMPR2, GNAS, GNL2, GOLGA4, GOLT1B, GON4L, GORASP1, GORASP2, GPATCH1, GPATCH4, GPBP1, GPBP1L1, GPN3, GPR137, GPR137B, GPR180, GRAMD1A, GRINA, GRK3, GSAP, GSTM2, GTF3C1, GTF3C3, GTF3C5, GTPBP10, GZF1, HACD1, HACL1, HACL2, HAUS2, HBP1, HCFC1, HCFC2, HCK, HDAC5, HDAC6, HDHD5, HEATR3, HECTD1, HECTD4, HERC1, HEXD, HIPK1, HMBOX1, HMBS, HMGCR, HMGCS1, HMGXB3, HMGXB4, HNRNPA2B1, HNRNPH3, HNRNPR, HSP90B1, HSPA9, HUWE1, HYCC2, IARS1, IFI27L1, IFNAR2, IFRD2, IFT38, IGF2BP2, IGF2R, IKZF5, IL11RA, IL15RA, IL17RA, IL2RG, IL6R, ILF3, IMMP1L, INCENP, INPP5A, INPP5B, INTS13, INTS14, INTS3, INTS6L, INTS7, INTS8, IP6K2, IPO9, IQCE, IRAK4, IRF5, IRF8, ITGA5, ITGAX, ITGB1BP1, ITGB3BP, ITM2C, ITPRID2, IVNS1ABP, JAK2, JMJD1C, JMJD7-PLA2G4B, JUP, KANSL2, KARS1, KAT6B, KCTD20, KCTD9, KDM2A, KHDC4, KIAA0319L, KIAA0753, KIF1B, KIZ, KLC1, KLF6, KLHL12, KLHL2, KLHL6, KMT2A, KMT2D, KPNA6, KRTCAP2, L3MBTL3, LARP1B, LARP4, LATS1, LATS2, LCK, LGALS8, LIG1, LMBR1, LMBR1L, LNX2, LOXL3, LPAR2, LRPPRC, LRR1, LRRC25, LRRC28, LRRK1, LSM1, LST1, LTAP1, LTB4R2, LTBP4, LTO1, LUC7L2, LUC7L3, LYL1, LZIC, M6PR, MACO1, MADD, MAEA, MAN2C1, MANBA, MANBAL, MAP3K10, MAP3K12, MAP3K4, MAP3K6, MAPK8, MAPK8IP3, MARCHF6, MAST3, MATCAP1, MBD4, MBIP, MBTPS1, MCM8, MCTP1, MDC1, MDN1, ME2, MED13, MED15, MED6, MEGF6, MEGF8, MEMO1, METTL14, METTL17, METTL23, METTL3, MFF, MFSD1, MGLL, MGME1, MICAL1, MICALL2, MIF4GD, MIGA2, MIOS, MIS12, MKNK1, MLH1, MLST8, MLX, MMAB, MMS19, MOGS, MOSPD1, MPC1, MPDU1, MPI, MPV17, MRNIP, MROH1, MRPL2, MRPL22, MRPL33, MRPS11, MRPS12, MRPS17, MRPS23, MRRF, MS4A7, MSI2, MTA1, MTERF1, MTERF3, MTF2, MTHFSD, MTMR14, MTMR3, MTO1, MTX2, MUC1, MVB12A, MX1, MX2, MXD3, MYL6, MYNN, MYO15B, N4BP2L1, N4BP2L2, NAA16, NAA38, NABP1, NAGK, NARF, NAXD, NBEAL2, NBPF14, NCAPD3, NCAPG2, NCBP1, NCF2, NCKAP5L, NDE1, NDOR1, NDST1, NDUFA8, NDUFAF5, NDUFAF6, NDUFC1, NDUFV3, NEDD1, NEK4, NET1, NFATC1, NFE2, NFE2L1, NFKBID, NFRKB, NFS1, NGLY1, NLRC5, NLRP1, NLRP3, NLRX1, NMRK1, NNT, NOC4L, NOD1, NPIPA1, NPIPB4, NPL, NPRL2, NPRL3, NR1D2, NR1H3, NRAS, NSD1, NT5C2, NTMT1, NUB1, NUCB2, NUDT22, NUDT5, NUP153, NUP160, NUP50, NUP54, NXF1, OAZ1, ODF2L, OFD1, OPA1, ORAI2, ORMDL1, OS9, OSBPL11, OSBPL2, OSGEP, OTUD4, P2RX5, PABIR2, PABPC1L, PACC1, PAM, PAN3, PANK3, PANK4, PAPOLG, PAQR3, PARG, PARL, PARP10, PARP14, PARP6, PBRM1, PCCA, PCIF1, PCK2, PCM1, PCMTD2, PCNT, PCNX4, PCYT2, PDCD10, PDCD4, PDE3B, PDE6B, PDK3, PDS5A, PELI1, PEX3, PEX7, PFAS, PFDN5, PGAP2, PGPEP1, PGS1, PHB2, PHF12, PHF20L1, PHIP, PHKB, PHYKPL, PIGF, PIGG, PIGN, PIGQ, PIK3AP1, PIK3C2A, PIK3IP1, PIK3R6, PIN1, PINX1, PITPNB, PIWIL4, PKN2, PLA2G12A, PLA2G15, PLA2G4B, PLAGL1, PLD3, PLEC, PLEKHG3, PLSCR1, PLXNC1, PLXND1, PM20D2, PMS2, PNISR, POC5, POFUT2, POLB, POLE2, POLG, POLG2, POLK, POLR1B, POLR1H, POLR3F, POU2F1, PPIL3, PPM1A, PPM1K, PPOX, PPP1R12A, PPP1R12B, PPP1R7, PPP2CA, PPP2R5A, PPP3CA, PPP4R1, PPP4R2, PPP4R3B, PPTC7, PQBP1, PRC1, PRG2, PRKAG1, PRKAR1A, PRKCD, PRMT2, PRP4K, PRPF3, PRPF40A, PRPSAP2, PRRC2B, PRRC2C, PRRG4, PSD4, PSMA4, PSMB9, PSMC6, PSMD13, PSMD4, PSMD5, PSME4, PTAR1, PTBP1, PTBP2, PTGES3L-AARSD1, PTPN7, PUM1, PWWP2A, QKI, QTGAL, RAB10, RAB11FIP3, RAB29, RAB2B, RAB44, RAB6A, RABGAP1L, RABGEF1, RACGAP1, RAD50, RAD51, RAD52, RALGAPA2, RALGDS, RANBP10, RAPGEF2, RASA1, RBM10, RBM23, RBM42, RBM5, RBM6, RBMXL1, RBPJ, RC3H2, RCBTB2, RCOR3, RCSD1, RDH11, RECQL4, RECQL5, RELT, REPS1, REV3L, RFC1, RFT1, RFX2, RGL4, RHBDD2, RHBDF2, RHOC, RHOT2, RIMKLB, RIPK1, RIPK3, RIPOR2, RIT1, RLIG1, RMDN1, RNASEH2B, RNF123, RNF145, RNF146, RNF166, RNF167, RNF170, RNF19A, RNF34, RNF4, RNF44, ROGDI, RPAIN, RPL13A, RPL22, RPL28, RPL29, RPL41, RPP30, RPS14, RPS18, RPS2, RPS24, RPS6KA3, RPS6KB2, RRN3, RSAD1, RSRC2, RSRP1, RTCA, RTEL1, RTN4, RUBCN, RUFY1, RYK, S100A13, SACM1L, SANBR, SAP130, SAT1, SBF2, SCAF8, SCAP, SCARB1, SCLT1, SCO2, SCYL3, SDCCAG8, SEC16A, SEC24B, SEC31A, SEC31B, SECISBP2, SELENOO, SEMA4D, SENP1, SENP6, SERF2, SERINC3, SERPINB8, SESN1, SESN2, SETD3, SETD5, SETDB2, SFXN5, SH3BP5L, SHLD1, SIGLEC10, SIGMAR1, SIK3, SIKE1, SIRT3, SIRT5, SKAP2, SKIC2, SLC11A1, SLC11A2, SLC12A6, SLC12A9, SLC15A4, SLC17A5, SLC20A1, SLC25A13, SLC25A14, SLC25A19, SLC25A25, SLC25A26, SLC25A29, SLC25A30, SLC27A3, SLC29A1, SLC30A5, SLC33A1, SLC35A3, SLC35B2, SLC35D1, SLC36A4, SLC39A13, SLC50A1, SLC67A2, SLC71A2, SLC8B1, SLC9D1, SLFN11, SLTM, SMC1A, SMC2, SMCHD1, SMG7, SMIM19, SMN2, SMOX, SMTN, SNRPA1, SNX11, SNX14, SNX19, SNX20, SOAT1, SOD2, SOS2, SP110, SP140L, SP3, SPAG5, SPART, SPATS2, SPG11, SPICE1, SPPL2A, SPPL3, SPRING1, SPTAN1, SRBD1, SRCAP, SRD5A1, SREK1, SRGAP2, SRP9, SRPK2, SRRD, SRRM2, SRSF11, SRSF2, SRSF8, SSBP2, SSH1, SSR4, ST3GAL6, STAB1, STAT2, STAT6, STK16, STK38, STK38L, STK40, STRADA, STRAP, STRIP1, STRN4, STX10, STX2, STYXL1, SUGP2, SUOX, SUPV3L1, SYNE1, SYNE3, SZT2, TAF11, TAF15, TAF2, TAF6, TAMM41, TANGO2, TARBP1, TARS2, TASOR, TBC1D14, TBC1D2B, TBC1D7, TBCE, TBP, TCEAL8, TCF19, TCF3, TCF7L2, TCFL5, TCIRG1, TDRD7, TECPR1, TENT2, TENT4B, TEP1, TESMIN, TEX30, TFAM, TFDP2, TFEC, TFPT, TFRC, THAP6, THBS3, THOC6, THTPA, THUMPD2, TINF2, TJP2, TKT, TLN1, TMC6, TMC8, TMEM126B, TMEM127, TMEM128, TMEM141, TMEM161B, TMEM164, TMEM165, TMEM170A, TMEM175, TMEM184C, TMEM201, TMEM205, TMEM234, TMEM260, TMEM263, TMEM41A, TMEM62, TMEM63A, TMEM87B, TMEM97, TMLHE, TMUB2, TNFAIP2, TNFRSF14, TNFRSF1A, TNFSF12-TNFSF13, TNPO1, TNRC18, TNRC6C, TOP3B, TOR1AIP1, TP53BP1, TP53I3, TPD52L2, TPM2, TPT1, TRA2A, TRAF3IP3, TRAM1, TREX2, TRIM11, TRIM13, TRIM24, TRIM33, TRIM41, TRIM5, TRIO, TRIP11, TRMT1, TRMT2A, TRMT2B, TRMU, TRNAU1AP, TRPM7, TRPV2, TSC1, TSEN15, TSPAN17, TSPAN32, TSPOAP1, TTBK2, TTF1, TTI2, TTLL5, TUBE1, TUT4, TXNDC11, TYMP, U2AF1L4, UBA1, UBA5, UBA7, UBAC2, UBAP2L, UBE2G1, UBE2K, UBE3A, UBE3B, UBN2, UBP1, UBR2, UBR3, UBXN11, UGP2, UMPS, UNC45A, UPP1, URI1, USF1, USP12, USP21, USP24, USP28, USP30, USP4, USP42, USP9X, USPL1, UTP4, VAPB, VEGFB, VEZT, VMA12, VMP1, VPS13B, VPS13D, VPS26C, VPS33B, VPS39, VPS4B, VPS8, VTI1A, VTI1B, WARS1, WASHC3, WASHC4, WDR11, WDR33, WDR37, WDR45, WDR49, WDR77, WDSUB1, WIPF1, WIPF2, WIPI2, WRAP73, WSB1, XAF1, XPC, XPO4, XPO7, YBX1, YDJC, YIF1A, YIPF4, YJU2B, YPEL5, ZBED11, ZBTB18, ZBTB43, ZC3H11A, ZCCHC10, ZCRB1, ZDHHC3, ZDHHC6, ZFAND6, ZFYVE16, ZFYVE27, ZKSCAN5, ZMIZ1, ZMIZ2, ZMYM2, ZMYND19, ZMYND8, ZNF107, ZNF136, ZNF141, ZNF146, ZNF160, ZNF185, ZNF195, ZNF207, ZNF211, ZNF26, ZNF263, ZNF266, ZNF273, ZNF280D, ZNF316, ZNF317, ZNF333, ZNF430, ZNF431, ZNF506, ZNF516, ZNF550, ZNF655, ZNF678, ZNF692, ZNF7, ZNF714, ZNF740, ZNF75D, ZNF761, ZNF85, ZNF875, ZNG1A, ZRANB2, ZSCAN2, ZXDC
